Paper: PMC8856540
Gene lists read by software from the paper's tables and supplementary files (Rummagene). Names were converted to human gene symbols, whatever the organism studied; row order is not kept.

Column: pone.0263842.s001.xlsx-DEMATEL-The_average_data
Caption: The questionnaire 1, 2 data, DEMATEL, and BWM data.(XLSX)  Click here for additional data file
Genes (10): C12orf57, C3, C9, C2, PLAC8, SUPT20H, C6, C5, C4A, C7
